Paper: PMC11379811
Source: Rummagene, which extracts columns of genes from supplementary tables. Genes are given as human symbols even where the study used another organism, and not in the table's order.

Column: 41537_2024_Article_488.nxml-Table_2-Gene
Genes (62): BAD, BAG4, BCL2, BRAF, BTC, C1QB, C3, C4A, CHUK, CREB1, CXCL8, DAXX, DUSP1, ECSIT, ELP1, ERBB4, GRB2, GSK3A, HBEGF, IFNA1, IFNAR1, IFNAR2, IFNGR1, IFNGR2, IKBKB, IKBKG, IL10RA, IL12A, IL12RB2, IL2RB, JAK1, MADD, MAP3K1, MLST8, MTOR, NFKB1, NRG1, NRG3, PAK2, PIK3CA, PIK3CD, PIK3R1, PPP2CA, PTEN, RAC1, RAPGEF2, RASA1, RICTOR, RIPK1, RPTOR, SOCS1, STAT1, STAT2, STAT5B, TAB2, TICAM1, TIRAP, TLR3, TNFRSF1A, TOLLIP, TRAF6, TSC1

Column: 41537_2024_488_MOESM2_ESM.docx-0-Gene
Genes (114): ACTB, AKT1, BAD, BAG4, BCL2, BRAF, BTC, C1QA, C1QB, C1QC, C2, C3, C4A, C4B, CASP3, CHUK, CRADD, CREB1, CXCR1, CXCR2, DAXX, DUSP1, ECSIT, EGF, EGFR, EIF2AK2, ELP1, EPGN, ERBB2, ERBB3, ERBB4, EREG, FADD, GAPDH, GRB2, GSK3A, GSK3B, HBEGF, HPRT1, IFNA1, IFNAR1, IFNAR2, IFNG, IFNGR1, IFNGR2, IKBKB, IKBKG, IL10, IL10RA, IL12A, IL12B, IL12RB1, IL12RB2, IL1A, IL1B, IL1R1, IL1RAP, IL1RN, IL2, IL2RB, IL4, IL4R, IL6, IL6R, IL6ST, IRAK1, JAK1, MADD, MAP3K1, MDM2, MLST8, MTOR, MYD88, NFKB1, NFKB2, NRG1, NRG3, PAK2, PARP1, PIK3CA, PIK3CD, PIK3R1, PPP2CA, PTEN, PTPN11, RAC1, RAPGEF2, RASA1, RICTOR, RIPK1, RPS6KB1, RPTOR, SHC4, SOCS1, SOS1, STAT1, STAT2, STAT5B, TAB2, TGFA, TGFB2, TICAM1, TIRAP, TLR2, TLR3, TLR4, TNF, TNFRSF1A, TNFRSF1B, TOLLIP, TRADD, TRAF2, TRAF6, TSC1
